Paper: PMC5846625
Source: Rummagene, which extracts columns of genes from supplementary tables. Genes are given as human symbols even where the study used another organism, and not in the table's order.

Column: NIHMS876086-supplement-Supplemental_Table1.docx-0-Gene
Caption: induction of primary miRNAs and DGCR8, a known target for Drosha-mediated cleavage10,11 (Fig. 1g, **Supplementary Table 1**)  Supplementary Table 1Differentially expressed genes exceeding a log2 fold change of three or greater between NoDice and RNaseIII−/− cells treated with polyI:C for 8 hrs. Data was generated using Illumina’s RNAExpress ® pipeline on the BaseSpace platform using biological duplicate samples per condition. Corresponding raw data can be found at NCBI GEO (Accession Number: GSE86610)
Genes (27): JAKMIP2, IFI16, NMRAL1, IL13RA2, MAL2, OXCT1, MKRN3, MAGEB2, SP100, TRIM22, CXCL10, HBA1, LDB2, COL3A1, TMPRSS15, HTR2C, SPINK5, PCDHB2, ZNF597, FGF13, ZNF532, AR, PDGFD, CAPN6, PGR, FBXL7, RSAD2
